Paper: PMC6499313 (part 2 of 2)
Source: Rummagene, which extracts columns of genes from supplementary tables. Genes are given as human symbols even where the study used another organism, and not in the table's order.

Column: supp_gr.241315.118_Supplemental_Table_S1.xlsx-TRA2A_and_TRA2B-gene_symbol
Caption: Supplemental Material
Genes (652): ABCB6 ABCF1 ABLIM1 ABRAXAS1 ACAD9 ACBD5 ACD ACP1 ACSL4 ACSL5 ACSS2 ACTR6 ACVR1B ADAM10 ADGRF5 AFG1L AFMID AGK AHCTF1 AKIP1 AKT2 ALAS1 ALKBH8 AMIGO2 AMMECR1L AMZ2 ANAPC10 ANKRD1 ANKRD13C ANKRD27 ANLN AOPEP AOX1 AP1AR APEX2 API5 APLP2 APPL2 ARB2A ARHGAP12 ARHGEF11 ARIH2 ARL14EP ARMCX2 ASB13 ASCC2 ASNSD1 ASPH ATG5 ATG9A ATP2C1 ATP6V0A1 ATXN2 ATXN2L AURKA AVL9 AZIN1 BANP BARD1 BCLAF1 BECN1 BIRC3 BMAL2 BOLA3 BORA BPNT1 BRIP1 BTRC BUD13 C1GALT1 C20orf96 C2orf69 C5orf34 C6orf89 CAB39L CACYBP CALCOCO2 CAMK2D CAMLG CASP8 CAST CCDC112 CCDC138 CCDC34 CCDC47 CCDC91 CCNG1 CD302 CD99 CDCA2 CDCA7L CDKN3 CENPF CENPK CENPP CENPQ CENPT CEP128 CEP164 CEP170 CEP41 CEP43 CEP57 CEP57L1 CEP63 CEP68 CEP70 CEP78 CEP85 CEP95 CERT1 CFAP251 CGAS CGGBP1 CHCHD4 CHCHD7 CHD1L CHEK1 CHEK2 CHKA CHN1 CHTF8 CIP2A CKAP5 CKLF CLGN CLIP4 CLSTN1 CNNM3 CNOT8 CNST COA8 COX10 CRBN CRNKL1 CRTC3 CRYL1 CRYZ CRYZL1 CSF1 CSGALNACT2 CTDP1 CTNNAL1 CTNS CWC27 CXorf38 CYFIP1 CYRIB DARS2 DBF4 DBR1 DCLRE1C DCP2 DDX31 DDX5 DEPDC1 DGCR8 DHX36 DHX40 DIS3 DLST DMAC2 DNAAF2 DNAJC1 DNAJC13 DNAJC8 DNM1L DONSON DPH3 DPH5 DPY19L1 DPYD DSN1 DUS2 DYRK4 E2F6 EAF1 EAPP ECHDC1 EDRF1 EIF2A EIF5 EIF5A2 ELP2 EMC1 ENOPH1 ENTPD6 ENTR1 ERBIN ERI3 ERLEC1 EVI5 EXOC3 EXOC5 EXOSC8 EXOSC9 FAM111B FAM120B FAM177A1 FAM53C FANCG FARSB FBXL4 FBXO11 FCHSD2 FDXACB1 FERRY3 FGFR1OP2 FIP1L1 FKBP15 FNBP4 G2E3 GALK2 GALNT13 GART GBP3 GFPT1 GGT5 GIGYF2 GINS1 GLMN GLS GLYR1 GNPDA1 GNPNAT1 GPANK1 GPBP1 GPX8 GSDME GSTA4 GSTO1 GTSE1 HACL1 HAT1 HAUS6 HDLBP HEATR6 HIBCH HMGN1 HMGXB4 HNRNPC HNRNPH1 HNRNPR HPS4 HSCB HSPA4L HTR7 HYCC1 IBTK ICE2 IFI44 IGHMBP2 IL17RC IL18 IL24 IMMT INO80E IPO11 IQCJ IQGAP3 IRAK2 ISOC2 ISY1 ITPR3 JADE2 JOSD2 KARS1 KAT2B KAT8 KATNA1 KBTBD2 KCTD3 KCTD7 KDM4B KIAA0586 KIAA1191 KIF13A KIF21A KLHL2 KLHL23 KTN1 L3MBTL2 LARS2 LCOR LETMD1 LIN9 LLGL1 LMO7 LRP12 LRSAM1 LRWD1 LSM14A LTAP1 LTO1 LY75 LYPLA1 LZTFL1 MADD MAGT1 MAN2A1 MAP2K1 MAP4K4 MAP7D3 MAPDA MAPK3 MAPKAP1 MARK2 MARK3 MBD1 MBD4 MCAT MCTP1 MED13 MED16 MED8 MELK METTL14 METTL16 METTL5 MFAP3 MFF MICAL2 MIER1 MIGA1 MINK1 MITD1 MKKS MLH1 MORF4L2 MPHOSPH10 MPHOSPH9 MPI MROH7 MRPL19 MRPL22 MRPS10 MSL3 MSMO1 MTERF3 MTF2 MTO1 MTRF1L MTUS1 MXRA8 MYEF2 MYO18A N4BP2L2 NAA25 NAA35 NBN NCF2 NCOA3 NCOA7 NCOR1 NDEL1 NDRG3 NECAB3 NEXN NFXL1 NFYB NIT2 NLRP3 NMT2 NPAT NR1H3 NRF1 NSMCE2 NSMCE4A NSMF NTPCR NUB1 NUF2 NUMA1 NUP205 NVL OARD1 OBI1 OCIAD1 ODAD2 ODF2 OGFOD3 OPA1 ORC3 OSBPL1A OSBPL6 OSBPL8 OXSM P2RX5 P4HTM PABIR2 PABPC4 PAM PAN3 PAPOLA PAPOLG PARP4 PATZ1 PCGF5 PDCD7 PDGFC PDK1 PDXDC1 PFDN1 PFDN4 PFKM PHF20L1 PHTF2 PI4KB PICALM PIGB PIGF PIK3C2A PINX1 PKN2 PLD3 PLEKHA1 PLEKHA2 PLEKHM1 PLK4 PMS1 POC1B POC5 POGZ POLK POLR1D POLR3B POLR3F POLR3G PPFIBP1 PPIL2 PPIP5K2 PPP1R37 PPP1R7 PPP2R3C PPP4R3B PPP6R3 PRELID3B PREPL PRKRA PRKRIP1 PRMT2 PRPF40A PSEN2 PSMA4 PSMG4 PTK2 PTMA PUF60 PUS7L QKI QRSL1 QTMAN R3HDM1 RAB27B RAB2A RAB3IP RAB43 RABGEF1 RAD1 RALGPS2 RBBP5 RBM19 RBM28 RBM6 RBPJ REXO1 RFC1 RGS10 RHBDD1 RIF1 RIOX2 RIPK1 RIPK2 RMND1 RNF14 RNF2 RNMT RO60 ROBO1 RPAIN RPAP2 RPL7L1 RPP40 RPRD2 RPS6KC1 RRM1 RRP8 RSU1 SAMD4A SAP30BP SAT1 SAT2 SCAI SCAMP5 SCHIP1 SCPEP1 SEC23IP SEL1L SENP5 SEPTIN10 SEPTIN6 SFMBT1 SFSWAP SGCB SGO1 SGPL1 SH2D4A SH3GLB1 SHC3 SHCBP1 SHLD2 SIRAL1 SKA3 SLAMF7 SLC1A1 SLC25A14 SLC25A15 SLC25A30 SLC33A2 SLC35D2 SLC35F5 SLC4A1AP SLC50A1 SLC8B1 SLCO4A1 SLF2 SLFN5 SLMAP SLTM SMARCA2 SMC4 SMIM29 SNAPC5 SNX15 SNX2 SNX5 SNX6 SNX7 SP140 SP140L SPC24 SPINDOC SRD5A3 SRPX SRSF10 SS18 STAG1 STARD4 STAU2 STIL STOML1 STRIP1 STRN3 STX3 SUPT20H SUV39H2 SWAP70 SYF2 TAF13 TAF1D TASOR TBC1D12 TBC1D4 TBCE TBCEL TBK1 TBP TCAIM TCEANC2 TDRD3 TDRKH TEFM TERF1 TGS1 THUMPD2 TJAP1 TJP1 TLCD3A TM7SF3 TMEM116 TMEM68 TMF1 TNFRSF11A TNIP3 TOM1 TPCN1 TPR TRERF1 TRIM16 TRIM26 TRIM34 TRIM37 TRIM6 TRIM6-TRIM34 TRIO TRIP11 TRMT2B TTC14 TTC4 TUBD1 TYW3 U2AF1 UBE2A UBE2K UBE2L3 UBE2Q2 UBE4A UBOX5 UBP1 UBXN7 UCHL5 UPF3A UPF3B UQCC6 URI1 USP1 USP10 USP14 USP16 USP24 USP4 USP53 VIPR1 VPS29 VPS35 VPS36 VPS37A VPS50 WAC WASHC2C WASHC3 WDR20 WDR35 WDR48 WDR53 WRAP73 XPNPEP1 XRCC1 YBEY YLPM1 ZBTB44 ZC2HC1A ZCCHC9 ZFAND1 ZFAND5 ZMYM4 ZNF143 ZNF384 ZNF638 ZNF692 ZNG1B ZRANB2

Column: supp_gr.241315.118_Supplemental_Table_S1.xlsx-HNRNPH1-gene_symbol
Caption: Supplemental Material
Genes (131): ADD1 ADD2 AIP AKIP1 AKIRIN1 ANKRD13A AP1B1 ASPH BACC1 BCOR CCNH CDC25A CDCA7L CDKN2C CFAP298 CHAF1A CHID1 CIAO2B CSTPP1 DBF4B DBNL DCAF8 DDRGK1 DDX11 DHRS7B DPH7 DYNC2LI1 EIF4H EIF6 ELK1 ELP6 ENAH EPB41L3 EPN1 ERI3 EXOSC8 FANCA FANCG FDPS FHL1 FLNA FLOT1 GGCT GLMP GPX8 GUSB HM13 HNRNPA1 HNRNPH1 HSF2 HSPA9 IMPDH1 ITGAE IVNS1ABP LETMD1 LGMN LIG1 LLGL1 LTA4H MAP2K4 MATK MCM3AP MEAF6 MEMO1 MGAT4B MNAT1 MPDU1 MPI MRPL15 MRPL9 MRPS18C MTCH2 MTDH MYL6 NEK4 OGT ORC1 OS9 P2RX5 PARVB PCED1A PDHA1 PEMT PEX19 PGLS PITHD1 POT1 PPA2 PQBP1 PRIM1 PRKACA PRKAR1A PRPF38B PRPF39 PTP4A2 PYCR1 RAB5IF RBM3 RBM6 RHOT2 RNF138 RPL7L1 RPN2 RPUSD3 SAT1 SENP3 SIVA1 SLC1A5 SLC50A1 SMARCAL1 SRD5A3 SRRM2 ST7L STARD3 TAF6 TARS2 TAX1BP3 TCOF1 TEX261 TFDP2 THYN1 TMEM94 TRAPPC6B TSR3 UCK2 UQCC6 VPS52 WDR54 YTHDF2 ZFAND1 ZMYM3

Column: supp_gr.241315.118_Supplemental_Table_S1.xlsx-HNRNPK-gene_symbol
Caption: Supplemental Material
Genes (1009): AARSD1 AASDH ABCC6 ABI1 ABI2 ACAA1 ACACA ACAP3 ACIN1 ACLY ACP1 ADAMTS14 ADD3 ADGRG5 ADGRG6 ADH6 ADRM1 AGAP1 AHCTF1 AKAP11 AKIP1 AKR1A1 ALDH1L1 ALDH5A1 ALG2 AMDHD1 ANGEL2 ANGPT1 ANKHD1 ANKRD17 ANKRD33B ANKRD52 ANXA6 AP1G2 AP3M2 APBB2 APLP2 APOC1 APOM APOO APP ARAP1 ARB2A ARFGAP3 ARHGAP12 ARHGAP17 ARHGEF12 ARHGEF25 ARHGEF40 ARHGEF7 ARHGEF9 ARID1B ARID5A ARIH2 ARMC10 ARMC7 ARMC8 ARMCX5 ARNT ARVCF ASB1 ASB3 ASL ASPH ASXL1 ATE1 ATG13 ATG2A ATG4B ATG5 ATG7 ATOX1 ATP2C1 ATP5MF ATP7A ATPAF1 ATRX ATXN2 ATXN3 AURKB AXIN2 AZIN1 B3GALNT2 BAG1 BAG6 BAIAP2L2 BANP BARD1 BAZ1A BBLN BCL2L12 BCOR BDP1 BKGD BLOC1S5 BMAL2 BOD1 BOLA3 BPNT1 BRD8 BTBD10 BTBD3 BTD BTN3A2 C20orf96 C22orf39 C2orf69 C8orf58 CACNA2D4 CAMKK2 CAP2 CAPN10 CAPN7 CAPRIN2 CARD8 CASP8 CAST CBFA2T3 CBY1 CCAR1 CCDC126 CCDC138 CCDC183 CCDC66 CCDC77 CCDC88A CCDC90B CCNH CCNL1 CD151 CD33 CD47 CD74 CDC14A CDC14B CDC16 CDC25C CDC27 CDC42BPA CDCA3 CDKN3 CDR2 CEACAM1 CENPA CENPO CEP250 CEP68 CFAP20DC CHAC2 CHCHD7 CHD1L CHD6 CHDH CHEK1 CHEK2 CHID1 CHPF2 CHRD CHTF8 CIAO2A CIITA CIP2A CIZ1 CKLF CLASP1 CLCN6 CLSTN1 CMTR2 CNEP1R1 CNIH1 CNOT10 CNOT6 CNPY3 CNTNAP1 CNTRL COA1 COL27A1 COPE CPB2 CPED1 CPSF2 CRELD1 CRELD2 CRIP2 CRYL1 CRYZ CSNK1G3 CSTPP1 CTC1 CTNS CYB561D2 CYRIB CZIB DAB2IP DCAF10 DCAF8 DDHD1 DDX49 DEDD2 DENND4A DENND4C DENND5A DESI2 DEUP1 DGUOK DHPS DHX32 DIS3 DLG1 DMD DMXL1 DMXL2 DNAAF2 DNAH14 DNAJA3 DNAJC11 DNAJC2 DNAJC7 DNM1L DOK3 DOLPP1 DOT1L DPH3 DPH5 DPP8 DPP9 DPY19L3 DPY19L4 DROSHA DTNBP1 EAF1 ECD ECHDC1 ECHDC2 ECT2 EDEM1 EEF1D EEF2K EFHD2 EHBP1 EHMT1 EIF4G2 EIF4G3 EIF4H ELMO2 ELOB ELOVL5 EMC10 EMC8 EML2 EML3 EMSY ENAH ENO3 ENPP3 ENTPD5 ENTPD6 EPB41L1 EPB41L5 ERC1 ERCC1 ERI3 ESYT2 EXOSC3 EXTL2 EZH1 EZH2 F7 FAM111B FAM114A1 FAM135A FAM13B FAM204A FAM219B FAM229B FAM76B FAN1 FANCA FASTKD3 FAXDC2 FBH1 FBXL3 FBXL4 FBXO22 FBXO4 FCRL5 FGFR1OP2 FGGY FIP1L1 FKBP10 FKBP15 FLAD1 FLCN FLNB FLVCR1 FMNL3 FNBP4 FNIP1 FOXJ3 FOXM1 FSD1L FURIN FYB1 FYN G2E3 GABPA GAPVD1 GEMIN7 GEMIN8 GFM2 GGCT GID4 GIGYF2 GK GKAP1 GLMP GMFG GOLGA2 GOLGA4 GOLIM4 GPBP1 GPR137 GRB7 GSK3B GTF2I GTF3C2 GTF3C5 GTPBP1 GTPBP2 GUCD1 GUF1 GUSB HAL HAUS7 HDAC1 HDAC6 HDDC2 HDIP1 HEATR5B HEXIM2 HIPK3 HIRA HLA-B HM13 HMGN1 HMGXB3 HMGXB4 HNMT HNRNPAB HNRNPD HNRNPDL HNRNPH3 HNRNPLL HNRNPM HNRNPR HPS1 HPS5 HRAS HSCB HSF2 HUWE1 HYCC1 HYCC2 ICMT IFT172 IFT27 IFT80 IGF2BP2 IKZF1 IKZF5 IL10RA IL17RB IL17RE IL32 IL6ST ILF3 ILK IMPA1 IMPA2 INO80 INTS4 IPO13 IQCB1 IRF7 ITGB1BP1 ITM2C ITSN1 IVD IVNS1ABP KANSL1 KAT2B KAT5 KAT7 KATNA1 KBTBD3 KBTBD8 KCNN4 KDM6A KEL KIAA1191 KIAA1217 KIF13A KIF23 KIF2C KLHDC4 KLHL2 KLHL5 KREMEN1 KYAT3 LAMP2 LAMTOR3 LAT2 LDLR LETMD1 LGALS8 LGR5 LIN52 LMBR1 LRIF1 LRP12 LRRC28 LRRFIP2 LTAP1 LTB LTBP1 LTBP3 LUC7L MADD MAGI1 MALT1 MANBAL MANEAL MAP3K10 MAP3K7 MAP4K4 MAP7D1 MAPDA MAPK12 MAPK9 MARK2 MAT1A MAX MAZ MBD1 MBOAT7 MCPH1 MCTP2 MCUR1 MECR MED1 MED16 MED24 MED31 MEF2B MEGF8 MEI1 MELK MEN1 METTL13 METTL26 METTL5 MFF MGRN1 MGST2 MINDY3 MIOS MITD1 MKNK1 MLLT10 MLLT6 MLST8 MLX MLXIP MMAB MORF4L2 MOV10 MPHOSPH9 MPP1 MPRIP MPV17 MPZ MPZL1 MR1 MSI2 MTIF3 MTMR10 MTMR12 MTMR6 MTNAP1 MTO1 MTRF1 MTRF1L MTRR MTX1 MXRA7 MXRA8 MYCBP2 MYL6 MYNN MYO16 MYO18A MYO5A MYO5B MYO6 NAT1 NBN NCAPG2 NCK2 NCOA6 NCOR2 NCS1 NDC1 NDRG2 NDUFAF5 NEMF NFX1 NFYA NGLY1 NHSL1 NIPBL NLRC5 NMT2 NOL9 NOP56 NOSTRIN NOTUM NPRL3 NR2C1 NR2C2 NR2C2AP NR5A1 NSD3 NSUN2 NT5C3B NT5DC3 NTMT1 NUB1 NUDT22 NUMB NUP153 NUP214 NUP42 NUP54 NUP62CL NUP85 NUP98 NVL OCEL1 ODAM OFD1 OGDH OGG1 OMA1 OPA1 ORAI2 OS9 OSBP2 OSBPL3 OSBPL9 OTULIN P2RX5 P2RY10 PABPC1L PABPC4 PACC1 PAM PANK1 PAPOLA PAQR3 PARL PARP12 PARPBP PATJ PATL1 PAXBP1 PBDC1 PCBP2 PCK2 PCLAF PCM1 PCNT PCSK6 PCYT2 PDE7A PDE8A PDE9A PDK1 PDLIM2 PEDS1 PEDS1-UBE2V1 PEX19 PEX3 PEX5 PFKM PGPEP1 PHC1 PHF20L1 PHKB PHKG2 PHLDB1 PHPT1 PHYKPL PI4KB PIBF1 PICALM PIGF PIGG PIGN PIGT PIKFYVE PIP4K2C PITPNM2 PKHD1L1 PLAA PLAGL1 PLCB1 PLCXD2 PLD3 PLEKHA5 PLEKHM2 PLGRKT PLK3 PLK4 PLOD2 PLSCR3 PMM2 PMS1 PNISR PNPLA2 POC5 POFUT1 POLA1 POLE2 POLR3F POMZP3 POP4 PPARA PPARG PPCDC PPFIBP1 PPIL2 PPIP5K2 PPP1R12A PPP1R7 PPP2R1B PPP2R3C PPP3CB PPP3CC PPP4R1 PPP4R3B PPP6R3 PPRC1 PRKAR2A PRKRIP1 PRMT2 PRPF3 PSIP1 PSTPIP1 PTAR1 PTBP1 PTCD1 PTCD2 PTGR2 PTK2B PTPN3 PTPRC PUF60 PYCR1 QTRT2 R3HDM1 RAB17 RAB35 RABGAP1L RABL6 RAD51C RAI14 RALGAPA1 RALGAPA2 RALGPS2 RAPGEF6 RASSF4 RASSF5 RBBP6 RBIS RBM10 RBM19 RBM39 RBM42 RBM5 RBM6 RBMXL1 RBPJ RBPMS RCBTB1 REPS1 RFC5 RFXANK RGS13 RGS14 RHBDD2 RIF1 RIPK2 RLIG1 RMDN1 RMND1 RNF121 RNF170 RNF8 ROBO1 RPL7L1 RPP40 RPRD2 RPS6KC1 RPTOR RRBP1 RREB1 RRN3 RTCA RTN2 RUFY1 RWDD3 RXRB SAMD4A SARDH SAT1 SAT2 SBF1 SCAMP5 SCFD1 SCLY SCML2 SDCCAG8 SDR39U1 SEC24D SEC31A SEMA6C SENP5 SENP6 SEPTIN6 SEPTIN7 SERPINA5 SETD5 SETX SF1 SFI1 SFXN5 SGSM2 SH2B1 SH3BP2 SH3GLB2 SHARPIN SHFL SHLD2 SIN3A SIN3B SIRAL2 SIRT5 SKA2 SLC10A7 SLC12A4 SLC13A5 SLC17A2 SLC17A9 SLC18B1 SLC23A2 SLC25A30 SLC25A36 SLC27A1 SLC27A4 SLC2A10 SLC30A5 SLC30A6 SLC35A3 SLC35D4 SLC35H1 SLC37A4 SLC38A9 SLC39A13 SLC39A14 SLC39A5 SLC43A1 SLC44A3 SLC4A1AP SLC4A7 SLC5A9 SLC6A14 SLC6A6 SLCO4A1 SLMAP SMAD9 SMARCA1 SMC3 SMC5 SMG1 SMG9 SMPDL3A SNCG SNRNP70 SNX14 SOAT2 SOBP SORBS1 SORL1 SOS1 SP140 SPAG9 SPG11 SPIDR SPNS1 SRA1 SRBD1 SREBF1 SREBF2 SRRD SRSF10 SRSF6 SSBP4 STAMBP STARD3NL STARD4 STAT2 STAT5A STAT5B STAT6 STK38L STRADA STX16 STX18 STX2 STXBP2 STYXL1 SUCO SUGP2 SUPT20H SYK SYNE1 SYNJ2BP SYNRG SZRD1 TAL1 TARBP2 TARS2 TASOR2 TATDN2 TBC1D20 TBC1D22B TBC1D23 TBCK TBL1X TBX1 TBX3 TCEAL8 TCERG1 TCF3 TCF7 TCF7L2 TCIRG1 TCOF1 TEAD2 TEX261 TEX30 TFAM TFDP1 TGFBR2 THOC1 THOC2 THUMPD2 TIA1 TIAL1 TJP1 TM2D3 TMEM106A TMEM116 TMEM129 TMEM150A TMEM181 TMEM192 TMEM218 TMEM222 TMEM263 TMEM62 TMEM63A TMEM63B TMEM69 TMTC4 TMUB2 TNIK TNIP2 TNK2 TNRC18 TNRC6A TOM1L1 TOP6BL TOR3A TP53BP1 TRAPPC2 TRAPPC6B TREX2 TRIM11 TRIM16 TRIM26 TRIM33 TRIM37 TRIM65 TRIQK TRMT1L TRMT61B TRNAU1AP TRNT1 TRO TRPT1 TSPO TSTD1 TSTD2 TTC17 TTYH3 TUBD1 TUT4 TUT7 U2AF1 U2AF1L4 UBAP2L UBE2F UBE3B UBE4B UBP1 UBR2 UBR3 UBR4 UBR7 UBTF UBXN7 UGGT2 UPF3A UPK3A UQCRB UROS USP25 USP31 USP33 USP34 USP4 USP47 VAPB VHL VKORC1L1 VPS13C VPS26C VPS29 VPS50 VRK3 VWDE WAC WARS1 WASHC4 WASHC5 WDFY3 WDHD1 WDSUB1 WIZ WNK1 WRN WT1 XAF1 XPO4 XPO6 XPR1 XRCC3 YBEY YEATS2 YES1 YIPF1 ZBTB38 ZC3H11A ZC3H18 ZCCHC10 ZDHHC16 ZDHHC20 ZDHHC4 ZDHHC7 ZFAND5 ZMIZ1 ZMYM4 ZMYND11 ZMYND8 ZNF10 ZNF140 ZNF146 ZNF189 ZNF195 ZNF207 ZNF217 ZNF232 ZNF260 ZNF266 ZNF33A ZNF346 ZNF384 ZNF410 ZNF512 ZNF561 ZNF586 ZNF687 ZNF69 ZNF75A ZNF76 ZNG1B ZRANB2 ZSWIM8

Column: supp_gr.241315.118_Supplemental_Table_S1.xlsx-HNRNPL-gene_symbol
Caption: Supplemental Material
Genes (711): ABCA10 ABCA5 ABCG5 ABI1 ABI2 ABL2 ACACA ACIN1 ACSL4 ACSM2A ADAMTSL4 ADD3 ADGRG6 ADNP AFMID AGRN AHCTF1 AKR1A1 ANKHD1 ANKRD26 ANKRD27 ANLN AP1G2 AP2A2 AP2B1 AP3S2 APBB2 APLP2 APTX ARAP1 ARHGAP12 ARHGEF12 ARHGEF39 ARID1B ARID4B AS3MT ASAP2 ASB1 ASCC1 ASH2L ASXL1 ATF2 ATG3 ATG7 ATP2C1 ATPSCKMT ATXN2 ATXN2L BBX BCL2L12 BCL2L13 BEX4 BIVM BLOC1S5 BMP1 BOLA3 BPIFB2 BRCC3 BRD8 C18orf21 C1orf50 C2orf76 C5orf58 C8orf76 CA5A CACFD1 CACNA2D4 CACNB3 CAPN7 CAPRIN2 CARS2 CASP8AP2 CAST CBLB CCDC138 CCDC159 CCDC66 CCDC88A CCDC90B CCNE1 CCNY CD22 CDC14B CDC16 CDC42SE1 CDC45 CDCA2 CDK5RAP2 CDKN3 CEACAM1 CENPF CENPK CEP104 CEP170 CEP290 CEP295 CEP43 CEP63 CFAP68 CFAP69 CFLAR CGGBP1 CHCHD7 CHD3 CHEK1 CHEK2 CHID1 CHKA CHMP1B CHRD CHTF8 CIT CIZ1 CKLF CLASP2 CLEC16A CMC1 CNPY3 COMMD4 COP1 CPNE7 CRELD1 CRYL1 CRYZ CSGALNACT2 CSNK1G3 CSTPP1 CTDP1 CTNND1 CYB5R2 CYBC1 D2HGDH DCAF10 DCAF16 DCP2 DDX31 DDX59 DENND1B DENND5A DGCR6L DGKD DGKZ DGUOK DHRS11 DHTKD1 DHX37 DHX9 DIAPH1 DMAC2 DMKN DMTF1 DNAH14 DNAJC5 DNAL4 DNMT3B DOCK11 DOCK7 DOP1A DPH3 DPH7 DROSHA DTNBP1 DUS2 DZIP3 EAF1 EEF1AKMT1 EEF1AKMT2 EFHD2 EGLN1 EHBP1 EHMT1 EHMT2 EIF2AK4 EIF4A2 EIF4H ELP2 EML3 EMSY ENAH ENO3 ENTPD2 ENTPD6 EPB41 EPB41L2 EPS15L1 ERBIN ERCC1 ERI1 ERMARD ESYT1 ESYT2 ETFA ETHE1 EXO1 EXOC1 EXOC6 FAAP20 FADS3 FAM120B FAM229B FAM53B FANCA FBXL13 FBXL20 FBXL3 FBXL4 FBXL6 FCHO1 FCRL5 FES FGFR1OP2 FGFR3 FIP1L1 FLNA FLNB FMNL2 FMR1 FN1 FNIP1 FNTB FOXM1 FOXN3 FRAS1 FUBP3 G2E3 GALE GAPVD1 GBA2 GCFC2 GCKR GFM2 GGCX GGNBP2 GIPC1 GK GLMN GLMP GOLGA4 GOLIM4 GPBP1 GREB1 GRTP1 GSDME GSTZ1 GUF1 HARS2 HDAC1 HDAC5 HDAC6 HDDC2 HEATR5B HELZ HLTF HMG20A HMGN5 HMMR HNMT HNRNPDL HNRNPR HOXD1 HSPA14 HYCC1 IFI27L1 IFIT3 IKBKB IKZF1 IL4I1 ILF3 INIP INTS3 IQCB1 IRF3 ISCU ITIH1 ITM2A ITPRID2 IVNS1ABP KAT2B KCTD7 KCTD9 KDM6A KIAA1217 KIF1A KLHL2 KPNA5 LCMT1 LCORL LDLR LEF1 LGALS8 LMBR1 LMO2 LRIF1 LRRC40 LRRFIP2 LSM14B LTA4H LZTR1 LZTS2 MACC1 MALT1 MAP3K5 MAP3K7 MAP3K8 MAP7D1 MAPK1IP1L MAPKAPK5 MAT1A MATCAP1 MAX MAZ MBIP MBNL1 MBNL3 MCCC2 MDC1 MED14 MED15 MED16 MEI1 MEIOB MELK METTL13 METTL15 METTL26 METTL4 METTL5 MFF MIA2 MINDY3 MIOS MITD1 MKI67 MLLT10 MLPH MLXIPL MMACHC MNMIP1 MOGAT3 MON2 MORF4L2 MOV10 MPDZ MPHOSPH8 MPHOSPH9 MPI MPZL1 MRPL18 MRPL22 MRPS31 MS4A3 MSMO1 MST1 MTA1 MTDH MTMR1 MTR MX1 MXRA7 MYEF2 MYH10 MYH14 MYO5A MYO5B MYO6 MYRF NAB2 NADSYN1 NAE1 NASP NBN NCOA6 NCOR2 NCS1 NDE1 NDRG2 NDUFAF6 NEDD4L NEURL4 NFIC NFXL1 NOL8 NPC1L1 NPRL3 NR2C1 NSD2 NT5C2 NTPCR NUDT9 NUMA1 NUMB NUP153 NUP50 NUP62 OFD1 OMA1 ORC3 OSBPL9 OXSR1 P2RX5 PAAF1 PABPC4 PAK4 PALS1 PAPOLA PAQR3 PARD3 PATL1 PCBP2 PCED1A PCGF5 PCLAF PCM1 PCSK6 PDK1 PEX2 PEX3 PGGT1B PGS1 PHF1 PHF11 PHF14 PHLPP2 PHPT1 PHTF2 PI4KB PIBF1 PICALM PIGF PIGN PIKFYVE PIP4K2B PKD1 PKIB PLCXD1 PLEKHA1 PLEKHA4 PLEKHA5 PLEKHA8 PLK4 PLSCR1 PLSCR3 PM20D2 PNCK POC1A POC5 POLQ POLR2D POMT1 POP5 POT1 PPFIA2 PPHLN1 PPP1R12A PPP3CB PPP4R1 PPP6R2 PPP6R3 PREPL PRIMPOL PRKAG1 PRMT2 PRPF18 PRPF38B PRR14 PRRC2B PSIP1 PTAR1 PTBP3 PTPN3 PTPRC PTS PUF60 PUM2 PUS10 PXMP2 QSOX1 QTRT1 R3HDM2 RAB11FIP1 RAB11FIP3 RAB23 RABGEF1 RAD1 RAI14 RALGPS2 RALY RAP1GAP RAPGEF6 RARS2 RBCK1 RBIS RBM23 RBM39 RBM41 RC3H2 RCE1 RELCH RETREG3 RETSAT RFC5 RFFL RGN RGS13 RHBG RHOU RIF1 RIGI RILP RIMOC1 RIPK2 RNASEL RNF144A RNH1 RPP40 RPTOR RSU1 RTCA RWDD4 SAMD4A SAPCD2 SAXO6 SBF2 SCAMP1 SCAMP3 SCML2 SCN1A SDR39U1 SEC31A SELENOW SENP6 SEPTIN6 SEPTIN7 SEZ6L2 SGK2 SGO1 SGPP1 SH3GLB2 SHC1 SIRT1 SKA2 SKA3 SLC17A9 SLC18B1 SLC23A2 SLC25A30 SLC25A32 SLC25A36 SLC27A5 SLC2A10 SLC35A3 SLC35B3 SLC35F5 SLC38A9 SLC50A1 SLC6A6 SLC7A11 SLC9D1 SLCO4A1 SLK SLMAP SMAD4 SMARCAL1 SMC3 SMC4 SMC5 SOAT2 SOBP SORBS1 SOS1 SPAG1 SPG11 SPG7 SPIDR SPIN1 SPTAN1 SPTLC1 SREBF2 SRPK2 SRRT SRSF10 SS18 SSBP3 SSUH2 ST6GALNAC4 ST7 ST7L STAM2 STARD4 STK25 STK32C STK38L STK39 STN1 STX16 STXBP2 STXBP4 SUCO SUPT20H SUSD1 SYCP2L SYNRG SYTL3 TAL1 TARBP1 TASOR TATDN1 TBC1D22A TBCD TBX3 TCEA3 TCEAL8 TCEAL9 TCERG1 TCF25 TCF3 TCTN2 TENT2 TEX30 THOC2 THYN1 TIAL1 TJP1 TM2D3 TMC6 TMED6 TMEM131 TMEM161B TMEM185A TMEM219 TMEM63B TMEM94 TMUB2 TNIP2 TNRC6A TRAIP TRAPPC10 TRAPPC8 TRIM5 TRMO TRMT1 TSLIG1 TSPAN5 TTC13 TTC27 TTC8 TUBD1 TXLNA U2AF1 UBA6 UBAP2L UBE3B UBE3C UBN2 UBQLN4 UFM1 UGGT2 UIMC1 UNC13B UNC93A UPF3A UPF3B USF2 USP19 USP25 USP8 USP9Y VEZT VMA22 VPS13C VWDE WASHC2C WDFY2 WDR19 WDR41 WDR53 WDR62 WHRN WNK1 WWC2 WWP1 XPO4 YAP1 YIPF1 YY1AP1 ZC3H11A ZC3H18 ZCCHC10 ZDHHC17 ZFAND3 ZFC3H1 ZGRF1 ZHX1 ZMYND11 ZNF146 ZNF195 ZNF207 ZNF232 ZNF248 ZNF33B ZNF37A ZNF426 ZNF512 ZNF528 ZNF770 ZNF800 ZNHIT6 ZRANB2 ZSCAN25 ZSWIM5 ZW10

Column: supp_gr.241315.118_Supplemental_Table_S1.xlsx-PTBP1-gene_symbol
Caption: Supplemental Material
Genes (564): AAAS ABCC1 ABCC6 ABHD14A ABI2 ACACA ACLY ACOT9 ACP1 ACY1 ADD3 ADGRG6 ADGRL3 ADH6 AFDN AGTRAP AKAP11 AKAP9 ALG13 ANKIB1 ANKRD12 ANO6 ANXA7 AP1B1 AP1G2 AP2B1 AP2M1 APAF1 APLP2 APP ARHGAP21 ARHGEF11 ARHGEF12 ARHGEF2 ARRB1 ARSL ARVCF ASB3 ASCC1 ASL ATE1 ATG16L1 ATP11A ATP1B3 ATP6V1H ATP9B ATXN2 AURKB BACC1 BAG6 BBX BCL7B BCLAF1 BLTP1 BMAL2 BPTF BRD8 BTN3A2 CACNA2D4 CALD1 CAMKK2 CAPN7 CARM1 CASK CASP8 CCDC34 CCDC88A CCM2 CD46 CDC14B CDC42BPA CDK5RAP2 CEACAM1 CENPE CEP43 CEP78 CERS5 CERT1 CGRRF1 CHID1 CHMP1B CHTOP CKLF CLASP1 CLCN6 CLIP2 CLK1 CLSTN1 CNNM2 CNTNAP1 COP1 COQ5 COX20 CREBBP CRELD1 CRIM1 CRYZ CSNK1G3 CTNND1 CTTN CYP2R1 DCAF10 DCAF11 DDC DDX19B DDX42 DENND5A DEPDC1 DEPDC4 DGUOK DHX8 DIAPH1 DIP2B DLG1 DMD DMKN DMTF1 DNAH14 DNAJC10 DNAJC19 DNM2 DNMT3B DOCK6 DPH7 DPP4 DPP9 DRAM2 DTYMK DUSP16 DZIP1 EDRF1 EFCAB14 EGLN1 EHBP1 EHMT1 EIF4A2 EIF4G2 EIF4G3 EIF4H ELOC ELP3 EML2 EML4 ENAH ENTPD5 EPB41L1 EPB41L5 ERCC1 ESYT2 EXO1 EXOC7 EXOSC3 EYA3 EZH2 F11 FAM135A FAM168A FAM184A FAM229B FAS FAXDC2 FBRSL1 FBXO25 FERMT2 FEZ2 FGFR1 FGFR1OP2 FGFR2 FGGY FLNA FLNB FMNL2 FNBP4 FOXM1 FOXN3 FRAS1 FREM1 FXR1 GABBR1 GANAB GAPVD1 GCFC2 GDA GGCX GINS1 GK GMPR2 GOLGA2 GOLGA4 GOLIM4 GOLT1B GPATCH8 GRHL1 GUSB HAT1 HDAC1 HEATR5B HM13 HMGCS1 HNMT HNRNPD HNRNPDL HNRNPM HNRNPR HSPA9 HYCC1 IDI1 IFI27L1 IFT20 IFT38 IFT80 IKBIP IL4I1 INSR INTS9 IQCB1 IQSEC1 ISCU ISOC2 ITGA3 ITGA6 ITGAE ITPA JAKMIP2 KALRN KANSL3 KAT7 KDM5A KHK KIF13A KIF21A KIFC1 KLHDC10 KMT2C KTN1 KYAT3 LBR LGTN LIMCH1 LMO7 LRCH3 LRRC28 LRRFIP2 LSM14A LSM14B LTAP1 LTBP1 LUC7L LUC7L3 LZTFL1 MAGI1 MALT1 MAP3K7 MAP4K2 MAP4K4 MARK3 MCCC2 MCM5 MED14 MED23 MED31 MEF2D MELK MFF MFGE8 MFN2 MIA2 MINK1 MIPOL1 MLLT1 MMS22L MON2 MORF4L2 MOV10 MPHOSPH9 MPV17 MPZL1 MRE11 MRPS18C MTA1 MTERF4 MTMR14 MVD MXRA7 MYCBP2 MYL6 MYO18A MYO19 MYO5B MYRF NAP1L4 NASP NAV2 NBAS NCAPG NCAPG2 NCOR1 NCOR2 NDRG2 NEK3 NEO1 NEXN NGLY1 NHLRC3 NID1 NINL NLGN2 NOP56 NRCAM NRM NSMF NTAN1 NUCB2 NUMA1 NUMB NUP50 NUP62 NUP62CL NVL OCRL OGFOD3 ORC4 OS9 OSBPL8 OSBPL9 P3H1 P3H3 P4HA1 PAAF1 PACSIN2 PALM PARD3 PARL PARP6 PCGF5 PCM1 PCSK6 PDCD10 PDCD4 PDK1 PDLIM5 PDLIM7 PDS5A PEX16 PEX2 PFDN1 PHACTR2 PHB1 PHC1 PHPT1 PHYKPL PICALM PIEZO1 PIK3C3 PIP4K2C PITPNB PITPNC1 PLEKHA1 PLEKHM2 PLOD2 PNISR POFUT2 POTEE PPHLN1 PPIL3 PPP1R12A PPP3CB PPP3CC PPP4R3B PPP6R2 PREPL PRODH2 PROM1 PRPF18 PRUNE1 PSMD6 PTBP2 PTK2 PTPRF PTPRS PTS PUF60 R3HDM1 RAB11FIP3 RAB17 RAC1 RALGAPA1 RALGAPA2 RALGPS2 RAPGEF1 RAPGEF2 RBCK1 RBIS RBM14 RBM39 RBM4 RBMX RCOR3 RCSD1 RFESD RFFL RGN RHBG RNASE4 RNF8 RNH1 ROBO1 RPAIN RPAP3 RPN2 RPP40 RREB1 RWDD1 RXRB SBF1 SCAMP5 SCARB1 SCMH1 SCN9A SCRIB SEC24C SEC31A SECISBP2L SEPTIN7 SETX SFT2D2 SH3D19 SH3KBP1 SHISA5 SIDT2 SINHCAF SLC25A15 SLC35D2 SLC37A4 SLC38A6 SLC38A9 SLC39A14 SLC3A2 SLC44A2 SLC44A4 SLC50A1 SLC5A9 SLC7A6 SLC9D1 SLIT2 SLX9 SMAP1 SMARCA1 SMG7 SNAPC5 SNAPIN SNX14 SNX25 SORBS1 SORBS2 SORBS3 SORL1 SOS1 SPAG4 SPATS2L SPIN1 SPTAN1 SRPK2 SRSF2 SRSF6 ST6GALNAC1 ST7 STAMBPL1 STARD4 STAU1 SUCO SUGP2 SUMF2 SUPT20H SUSD1 TARS2 TBC1D2 TBC1D23 TBCE TCEA3 TCEAL9 TCF12 TCF20 TCF3 TCF7 TEAD1 TERF1 TFDP1 TGDS THOC2 TIAL1 TIMM17B TJP2 TLK1 TMC6 TMEM126B TMEM141 TMEM144 TMEM62 TMEM69 TMPO TNIK TNRC6A TOP3A TPD52L1 TPD52L2 TPM1 TPM2 TRAK2 TRAPPC6B TRIM37 TRIM59 TRIO TRO TRPT1 TSPAN4 TTC17 TTC7A TTC8 TTLL5 TTYH3 TUB TUSC3 UBE2L3 UBE2Q2 UGGT1 UPF3A UPK3A UQCC6 URI1 USP16 USP28 USP33 USP4 UTRN VDAC3 VEGFA VEZT VRK2 VWA5A VWCE VWDE WIPI2 WNK1 WNK4 XRRA1 XYLB YAP1 YIPF1 YTHDC1 YY1AP1 ZC3H14 ZCCHC2 ZDHHC3 ZFP62 ZFYVE21 ZIM2 ZMYND8 ZNF207 ZNF33B ZNF410 ZNF512 ZNF638 ZYG11A
